Paper: PMC9928996
Source: Rummagene, which extracts columns of genes from supplementary tables. Genes are given as human symbols even where the study used another organism, and not in the table's order.

Column: fonc-12-1068094.nxml--Gene
Caption: designed and synthesized by Bioengineering (Shanghai) Co., Ltd. and the sequences are shown in **Table 3**  The primers for selected genesRCC2ABHD17BFTH1IRAK1GPX4β-Actin
Genes (5): ABHD17B, RCC2, GPX4, FTH1, IRAK1
